Source: Rummagene, which extracts columns of genes from supplementary tables. Genes are given as human symbols even where the study used another organism, and not in the table's order.

Genes (35): AMER1, APC, ARID1A, ARID2, ASXL2, ATM, AXIN2, B2M, BRAF, CTCF, DNMT3B, ELF3, EPHA3, ERBB3, FBXW7, HGF, IKZF1, INPP4B, KDM6A, KRAS, MAPK1, NCOR1, NRAS, NTRK1, PIK3CA, PTEN, RAF1, RNF43, SMAD3, SMAD4, SOX17, SOX9, TCF7L2, TP53, TRAF7
Column: 12885_2025_14958_MOESM2_ESM.docx-1-SMGs

Genes (9): AMER1, ARID1B, ATM, CTCF, EPHA3, NCOR1, SMAD4, SOX17, TCF7L2
Column: 12885_2025_14958_MOESM2_ESM.docx-2-Unnamed_0

Paper: PMC12542088
